Paper: PMC10276272
Gene lists read by software from the paper's tables and supplementary files (Rummagene). Names were converted to human gene symbols, whatever the organism studied; row order is not kept.

Column: main.pdf-3-CXCL10
Genes (16): KLK6 CYP26A1 CCL5 COXFA4L3 KRT16 TAGLN TF CYP4B1 LY6D IFI6 ANKRD1 RSAD2 AQP5 IFI27 RPL21 SBSN

Column: main.nxml--Gene
Caption: and antimicrobial biomolecules (DEFB4A, DEFB4B, MUC4) were frequently observed among the upregulated flagellin-responsive genes (**Table 1**)  The top 10 up- and downregulated genes in differentiated NHBE cellsCXCL10CYP26A1SBSNTFRSAD2CCL5C15orf48IFI27KLK6IFI6RPL21TAGLNAQP5KRT16LOC101927318HOTSCYP4B1LY6DANKRD1FAM133DP
Genes (17): AQP5 CCL5 IFI6 CYP4B1 TF LY6D RPL21 ANKRD1 CYP26A1 IFI27 KRT16 RSAD2 CXCL10 KLK6 TAGLN SBSN COXFA4L3

Column: mmc1.pdf-4-Unnamed_1
Caption: Multimedia component 1
Genes (8): NR4A1 PRODH PCP4L1 DKK3 KRT17 SULT2B1 HLA-DRA EDN1
